Gene lists read by software from the paper's tables and supplementary files (Rummagene). Names were converted to human gene symbols, whatever the organism studied; row order is not kept.

Genes (23): ANXA1 ANXA2 CHI3L1 CLEC5A DNM3 EPHB1 GUSB HEBP1 HEXB HRH1 LDHA LGALS1 MAPK8 PLCB1 PTX3 SDC4 SH3GL2 SNAP91 SPRY2 TIMP1 TMBIM1 TNFAIP6 TNFRSF1A
Column: Table_2.docx-0-Genes
Caption: of the 23 glycolytic core genes was defined by univariate Cox regression analysis ( **Table S2**)  Click here for additional data file

Paper: PMC9650268
